Paper: PMC11048200
Gene lists read by software from the paper's tables and supplementary files (Rummagene). Names were converted to human gene symbols, whatever the organism studied; row order is not kept.

Column: biomedicines-12-00867.nxml-Table_1-Cytokine
Genes (11): IL4, KLK11, IL17A, IL18, IL37, IL22, TNFRSF4, IL13, IL26, IL2, IL31
